Gene lists read by software from the paper's tables and supplementary files (Rummagene). Names were converted to human gene symbols, whatever the organism studied; row order is not kept.

Genes (88): TFPI2, WNT5A, F11R, ITGAV, AHNAK, FOXC2, B2M, TMEFF1, GSK3B, SNAI2, SPP1, WNT11, MMP3, CDH2, TMEM132A, PTK2, TIMP1, ILK, SNAI3, ERBB3, RPLP0, CDH1, SPARC, IGFBP4, NUDT13, MSN, FZD7, ZEB2, TGFB3, TCF4, MAP1B, BMP7, ZEB1, GSC, DSP, BMP1, ESR1, ITGA5, DESI1, EGFR, NODAL, ACTB, DSC2, CTNNB1, CAV2, SNAI1, PTP4A1, TGFB2, TWIST1, PDGFRB, SMAD2, MMP2, IL1RN, STAT3, FGFBP1, COL1A2, KRT7, TCF3, TSPAN13, COL3A1, RGS2, GAPDH, BMP2, TGFB1, OCLN, VIM, KRT14, JAG1, VCAN, HPRT1, COL5A2, FN1, SOX10, STEAP1, MMP9, CAMK2N1, RAC1, ITGB1, VPS13A, GNG11, AKT1, WNT5B, NOTCH1, MST1R, SERPINE1, CALD1, KRT19, PLEK2
Column: oncotarget-08-67966-s002.docx-0-Gene
Caption: difference of at least 3, as compared with control cells (pLNCX2 PANC-1) (Figure 4A-4B, **Supplementary Table 3**)

Paper: PMC5620228
